Source: Rummagene, which extracts columns of genes from supplementary tables. Genes are given as human symbols even where the study used another organism, and not in the table's order.

Genes (10): F11, F8, F3, F12, F7, ATP5PF, F9, F5, F2, F10
Column: biomimetics-10-00343.nxml-Table_3-Fun

Genes (11): F10, F7, ATP5PF, F2, F3, F12, F5, F8, F9, F11, MAMLD1
Column: biomimetics-10-00343.nxml-Table_19-Function

Paper: PMC12108593
